Paper: PMC11555314
Gene lists read by software from the paper's tables and supplementary files (Rummagene). Names were converted to human gene symbols, whatever the organism studied; row order is not kept.

Column: 41598_2024_Article_79431.nxml-Table_3-Gene
Genes (19): ATP6V0A1, CACNA1A, CHD8, FGFR3, GBA1, GNAO1, KCNB1, KCTD7, MECP2, MYO5A, NEB, PCDH19, SCN1A, SCN4A, SLC25A20, SLC2A1, SMC1A, TSC2, VPS13B

Column: 41598_2024_79431_MOESM2_ESM.docx-0-Gene
Genes (40): ABCD1, ACTL6B, ARSA, ATAD3A, ATP6V0A1, ATP7A, CACNA1A, CHD8, CLTC, COL4A1, FBXO11, FGFR3, GBA1, GFAP, GNAO1, GRIA2, HECW2, KCNB1, KCNQ2, KCNT1, KCTD7, MECP2, MFSD8, MMACHC, MYO5A, NACC1, NEB, NF1, PACS1, PCDH19, PIGS, PLA2G6, PUF60, SCN1A, SCN8A, SLC25A20, SLC2A1, SMC1A, TSC2, VPS13B
